Paper: PMC12552644
Gene lists read by software from the paper's tables and supplementary files (Rummagene). Names were converted to human gene symbols, whatever the organism studied; row order is not kept.

Column: mmc1.docx-4-Taste_receptor
Genes (5): TAS1R2, TAS1R3, TAS2R10, TAS2R14, TAS2R46
